Paper: PMC2638572
Source: Rummagene, which extracts columns of genes from supplementary tables. Genes are given as human symbols even where the study used another organism, and not in the table's order.

Column: ddn286.nxml--Gene_symbol
Caption: mice. This reduced the list to a ‘gene expression signature’ of 60 up-regulated and **1**  Early intestinal adenoma ‘expression signature’TACSTD2*DUSP4MMP7*SERPINB5GDF15CXCL3*GPR49/LGR5*CXCL1FABP6SLC12A2ITGA6*EPHB3FLJ20315HYAL1EPHB2DDX31SEMA3F*HOXA9*PHLDA1*SOX4*ETS2*C9orf26CCT2FLJ10458S100A11GTF2IRD1TRIM29APG-1MYC*CGI-07TGIF*SH3BP4ABCE1SLC39A8ZNF22FAIMRGNEFCCND1*IER3*SOX9MEP50CDC2TOPKRHOBTB3PLEK2BTG3SLC39A6HSPD1TRIP6DTYMKNPM1GCSHIPO7RRS1CKAP2RCN2AASDHPPTPMPCBTM4SF12DUSP14CCL19CCL21FYCNN1CXCL12TNACXCL13GCGMAP4K1RTN1CCL22TAGLN*ADH1BPPP1R16BTNXBGREM2*RASGRP2MYLKCRYBA2ABCG2CCR7CA1HLA-DQA1 /// HLA-DQA2ADAMDEC1CD22CA7SCGNRHOHCHGASFRP1*MAB21L2*INSM1P2RX5LSP1RARRES2*BRDG1KIAA0657BCHEFOLR2PDE2ACD7ANPEPDSIPITNFRSF17RAC2NR3C1GREM1*XLKD1AIF1LTBCD79APOU2AF1DKFZP434C171CES1HSPB2CD48PCSK2KLF2OLFML3CD79BPTPRRSELLHLA-DRB1CCL5LRMPTTIDKCTD12ITIH5COL13A1GIMAP4WASPIPMAP1BTRPM6AKAP12FXYD1PCK1RODHMS4A1CD74CEACAM1CA4DPYDSLAMF8HLA-DRB3GMFGTCF21L1CAMEDN3ADH1C /// ADH1A /// ADH1BZBTB16PALM2-AKAP2EDG2LOC63928ITGB2OSR2SEP06BC008967GNA11*IL6RPLTPCCL8SLC4A4PTPRCAPNNMTIL7RCD8ARASSF2CD19HOM-TES-103HPGD*UPP1MGC4172BTKHLA-DQB2LATMFAP5SGK1*SAMSN1FCGRTPER1PPAP2BRECKC1QAHLA-DMBCLDN15KCNMB1BENEAQP1ITKCD2CD3ZBACH2NR5A2CD160PCSK1NCHRNA3HCK–MXI1PDLIM2CSF1RHOXD4CXCL9FLJ21934SLC26A2CLIC5FLJ11000CHGBEZH1GZMAKCNH2
Genes (172): DTYMK, NR3C1, CCL8, RRS1, MS4A1, SH3BP4, CD22, SLC26A2, CA4, DUSP14, BTK, KCNMB1, KLF2, HLA-DRB3, P2RX5, EPHB3, GTF2IRD1, CD8A, CLEC3B, BTG3, CRYBA2, CHGA, IFFO1, ADAMDEC1, ITGB2, L1CAM, HOXD4, DPYD, TSC22D3, PER1, HSPD1, CCL5, EDN3, TNXB, PBK, FAIM, CD74, CD79B, MXI1, HYAL1, RASSF2, CHGB, MYOT, CXCL13, PTPRCAP, HLA-DRB1, PLPP3, POU2AF1, RASGRP2, MALL, CCL22, CCL19, GDF15, ADH1B, IL33, TRIM29, PALM2AKAP2, BACH2, ANPEP, LAT, CNN1, IL6R, CD48, HSPB2, SCGN, SAMSN1, ARHGEF28, PPP1R16B, CD7, PLEK2, BCHE, CD247, SLC39A6, COL13A1, FABP6, EPHB2, SLC39A8, MFAP5, SLC4A4, TRPM6, CD19, LSP1, LTB, AKAP12, RTN1, AASDHPPT, KCNH2, CLDN15, IL7R, PCSK2, HLA-DMB, FOLR2, CD2, MYLK, TCF21, HCK, RAC2, PDLIM2, CXCL9, TRIP6, IRAG2, RECK, CEACAM1, EZH1, C1QA, SLAMF8, CD160, GIMAP4, ABCG2, TSPAN12, CKAP2, PDE2A, OLFML3, GZMA, CA7, CES1, WIPF1, PTPRR, GMFG, HSPA4L, CA1, RCN2, CXCL1, PLTP, INSM1, NPM1, NMD3, ITK, ITIH5, ZNF22, CCR7, CD79A, FXYD1, MAP1B, CXCL12, KCTD12, RHOBTB3, GCG, IPO7, RHOH, OSR2, HLA-DQB2, AIF1, CCT2, WDR77, NR5A2, S100A11, FCGRT, CHRNA3, CSF1R, SERPINB5, PMPCB, UPP1, LYVE1, NNMT, MAP4K1, TNFRSF17, CCL21, SELL, SOX9, CLIC5, ZBTB16, SLC12A2, DUSP4, HSD17B6, PCSK1N, GCSH, STAP1, AQP1, ABCE1, PCK1, DDX31
